Paper: PMC8728021
Source: Rummagene, which extracts columns of genes from supplementary tables. Genes are given as human symbols even where the study used another organism, and not in the table's order.

Column: Table_6.xlsx-Sheet1-Unnamed_2
Caption: Click here for additional data file
Genes (643): AGPS ARAP1 BAG4 BCL10 BTRC C3 CAPN1 CAPNS1 CD101 CD19 CD1A CD1B CD1C CD22 CD247 CD300A CD300C CD300LD CD300LF CD300LG CD33 CD3D CD3G CD4 CD81 CD86 CD8B CD99 CDC25C CDH1 CDSN CELA2A CHEK1 CHEK2 CLEC2D COL17A1 COL1A1 COL1A2 COL2A1 COL3A1 COLEC12 CSTA CXADR DSC1 DSC2 DSC3 DSG1 DSG2 DSG3 DSG4 DSP EVPL FCGR1A FCGR3A FGFR1 FGFR2 FLG FYB1 FYN GNAL GNGT1 GNPAT GRAP2 HCST HLA-A HLA-B HLA-C HLA-DPB1 HLA-DQA1 HLA-DQB1 HLA-DQB2 HLA-DRB1 HLA-DRB5 HLA-E HLA-F HLA-G ICAM1 ICAM4 ICAM5 IKBKG INPP5D ITGA4 ITGAL ITGB1 ITGB2 ITGB7 ITK JAML JUP KAZN KHDRBS1 KIR2DL3 KIR3DL1 KIR3DL2 KLK12 KLK13 KLK14 KLK5 KLK8 KLRB1 KLRF1 KRT1 KRT10 KRT12 KRT13 KRT14 KRT15 KRT16 KRT17 KRT18 KRT20 KRT23 KRT24 KRT25 KRT26 KRT27 KRT28 KRT3 KRT31 KRT32 KRT33A KRT33B KRT34 KRT35 KRT36 KRT37 KRT38 KRT39 KRT40 KRT5 KRT6A KRT6B KRT6C KRT7 KRT71 KRT72 KRT73 KRT74 KRT75 KRT76 KRT77 KRT78 KRT79 KRT8 KRT80 KRT81 KRT82 KRT83 KRT84 KRT85 KRT86 KRT9 KRTAP1-5 KRTAP10-1 KRTAP10-10 KRTAP10-11 KRTAP10-12 KRTAP10-2 KRTAP10-3 KRTAP10-6 KRTAP10-7 KRTAP10-8 KRTAP10-9 KRTAP11-1 KRTAP12-2 KRTAP12-3 KRTAP13-1 KRTAP13-4 KRTAP15-1 KRTAP19-1 KRTAP19-3 KRTAP2-1 KRTAP2-2 KRTAP2-3 KRTAP2-4 KRTAP20-1 KRTAP21-2 KRTAP22-1 KRTAP25-1 KRTAP26-1 KRTAP27-1 KRTAP29-1 KRTAP3-1 KRTAP3-2 KRTAP4-1 KRTAP4-11 KRTAP4-3 KRTAP4-4 KRTAP4-5 KRTAP4-6 KRTAP4-8 KRTAP4-9 KRTAP5-1 KRTAP5-10 KRTAP5-2 KRTAP5-3 KRTAP5-4 KRTAP5-5 KRTAP5-6 KRTAP5-7 KRTAP5-8 KRTAP5-9 KRTAP6-1 KRTAP9-2 KRTAP9-4 KRTAP9-8 LAIR1 LAIR2 LAT LCE1B LCE1C LCE1D LCE1F LCE2A LCE2D LCE3D LCE3E LCE4A LCE5A LCE6A LCP2 LILRA1 LILRA2 LILRA4 LILRB1 LILRB4 LILRB5 LIPJ LIPK LIPN MADCAM1 MICA MICB MLST8 MTOR NCK1 NCR1 NCR2 NCR3LG1 NECTIN2 NFKB1 NPDC1 OR10A2 OR10A3 OR10A4 OR10A5 OR10A6 OR10A7 OR10AD1 OR10AG1 OR10C1 OR10G3 OR10G4 OR10G7 OR10G8 OR10G9 OR10H1 OR10H2 OR10H3 OR10H4 OR10H5 OR10J1 OR10J5 OR10P1 OR10Q1 OR10R2 OR10S1 OR10T2 OR10V1 OR10W1 OR10X1 OR10Z1 OR11A1 OR11G2 OR11H1 OR11H6 OR11L1 OR12D2 OR12D3 OR13C2 OR13C3 OR13C4 OR13C5 OR13C8 OR13C9 OR13D1 OR13F1 OR13G1 OR13J1 OR14A16 OR14C36 OR14I1 OR1A1 OR1A2 OR1B1 OR1C1 OR1D2 OR1D5 OR1E1 OR1E2 OR1F1 OR1I1 OR1J1 OR1J2 OR1J4 OR1K1 OR1L3 OR1L4 OR1L6 OR1L8 OR1N1 OR1N2 OR1Q1 OR1S1 OR1S2 OR2A2 OR2A25 OR2A5 OR2A7 OR2AE1 OR2AG1 OR2AG2 OR2AK2 OR2AP1 OR2B11 OR2B2 OR2B6 OR2C1 OR2C3 OR2D2 OR2D3 OR2F1 OR2F2 OR2G2 OR2G3 OR2G6 OR2H1 OR2H2 OR2J2 OR2J3 OR2K2 OR2L3 OR2L5 OR2L8 OR2M2 OR2M4 OR2M5 OR2M7 OR2S2 OR2T1 OR2T11 OR2T12 OR2T2 OR2T27 OR2T3 OR2T33 OR2T34 OR2T35 OR2T4 OR2T5 OR2T6 OR2T8 OR2V1 OR2W1 OR2W3 OR2Y1 OR3A1 OR3A2 OR3A3 OR4A15 OR4A16 OR4A47 OR4B1 OR4C11 OR4C13 OR4C15 OR4C16 OR4C5 OR4C6 OR4D1 OR4D2 OR4D5 OR4D6 OR4D9 OR4F15 OR4F17 OR4F5 OR4K1 OR4K14 OR4K15 OR4K17 OR4K2 OR4L1 OR4M1 OR4N2 OR4P4 OR4Q3 OR4S1 OR4S2 OR4X1 OR4X2 OR51A2 OR51A4 OR51A7 OR51B2 OR51B4 OR51B5 OR51B6 OR51D1 OR51E2 OR51F2 OR51G1 OR51G2 OR51I1 OR51I2 OR51M1 OR51Q1 OR51S1 OR51T1 OR51V1 OR52A1 OR52A5 OR52B2 OR52D1 OR52E2 OR52E4 OR52E6 OR52E8 OR52H1 OR52I1 OR52I2 OR52J3 OR52K1 OR52K2 OR52L1 OR52N1 OR52N2 OR52N4 OR52R1 OR52W1 OR56A1 OR56A3 OR56A4 OR56B1 OR56B4 OR5A1 OR5A2 OR5AC2 OR5AK2 OR5AN1 OR5AP2 OR5AR1 OR5AS1 OR5AU1 OR5B2 OR5B21 OR5B3 OR5D13 OR5D14 OR5D16 OR5D18 OR5F1 OR5H1 OR5H14 OR5H15 OR5H2 OR5H6 OR5I1 OR5J2 OR5K1 OR5K3 OR5K4 OR5L1 OR5L2 OR5M1 OR5M11 OR5M3 OR5M8 OR5M9 OR5P2 OR5P3 OR5T2 OR5V1 OR5W2 OR6B1 OR6B2 OR6B3 OR6C1 OR6C2 OR6C3 OR6C4 OR6C65 OR6C68 OR6C70 OR6C74 OR6F1 OR6K3 OR6K6 OR6M1 OR6N1 OR6N2 OR6P1 OR6S1 OR6T1 OR6V1 OR6X1 OR6Y1 OR7A10 OR7A17 OR7A5 OR7C1 OR7C2 OR7D4 OR7E24 OR7G1 OR7G3 OR8A1 OR8B12 OR8B2 OR8B3 OR8B4 OR8B8 OR8D1 OR8D2 OR8D4 OR8G5 OR8H1 OR8H2 OR8H3 OR8I2 OR8J1 OR8J3 OR8K1 OR8K3 OR8K5 OR8S1 OR8U3 OR9A2 OR9G4 OR9I1 OR9K2 OR9Q2 OSCAR PCSK6 PDCD1 PDCD1LG2 PERP PHGDH PIK3CB PIK3R2 PILRA PKP1 PKP2 PKP3 PPL PPP2CB PPP2R1A PPP2R1B PPP2R5A PPP2R5B PPP2R5C PPP2R5E PRKCQ PRR5 PRSS8 PSMA6 PSMA8 PSMB3 PSMB4 PSMB5 PSMB6 PSMB8 PSMB9 PSMD12 PSMD13 PSMD2 PSMD4 PSMD5 PSMD6 PSMD8 PSMD9 PSME4 PSMF1 PSPH PTEN PTK6 PTPN11 PTPN22 PTPN6 PTPRC PTPRJ PVR PYCARD RAET1E REEP2 REEP4 REEP5 RELA RICTOR RIPK2 RPTN RTP1 RTP2 RTP4 RTP5 SELL SEM1 SERINC4 SERINC5 SFPQ SFTPD SH2D1B SIGLEC1 SIGLEC10 SIGLEC11 SIGLEC12 SIGLEC5 SIGLEC6 SIGLEC8 SPINK6 SPRR1A SPRR1B SPRR2D SPRR2F SPRR3 ST14 STAP2 TCHH TGM1 TGM5 TNFRSF14 TREM1 TREM2 TREML2 TRIB3 ULBP1 ULBP3 VASP VAV1 WAS WEE1 YWHAB ZAP70

Column: DataSheet_1.docx-7-Table_S3b_list_of_the_variants_present_in_the_functional_pathways_found_in_the_STox_Severe_toxicity_group_2
Caption: The global genetic analysis results and all exome detailed reports are shown in **Supplementary Datas 1, 2**  Click here for additional data file
Genes (5): EIF3J EIF3K EIF5 PABPC1 SERPINF2

Column: Table_5.xlsx-Sheet1-Unnamed_2
Caption: Click here for additional data file
Genes (64): AGMO AIM2 ALKBH3 APOBEC1 APOBEC3B APOBEC3H ASCC1 BDP1 CAPN2 CAPNS1 CBR4 CCNH CHEK1 DOK5 DPH5 ENTPD6 FGF5 GOLGA2 GRB7 GSPT1 GTF2H3 GTF3C3 HMGB1 HSP90AA1 IRS2 KL LMNB1 LRRK2 MAPK1 MAPK3 MBD2 MOGAT1 MST1R NRG1 NRG2 OTUD7B PDE3B PELP1 POLI POLR3B PRKCSH PRPS1L1 RPL10L RPL14 RPL29 SCUBE2 SLC27A6 SLCO1B1 SLCO2B1 SNAPC4 SSB STAP2 TAF1 TAF15 TAF4 TAF6 TAF7L TAF9 TBP TUBA4A UBC UBE2L6 UCK1 WDR48
